Gene lists read by software from the paper's tables and supplementary files (Rummagene). Names were converted to human gene symbols, whatever the organism studied; row order is not kept.

Genes (127): AANAT ACR ADAM10 ADAM17 ADAM9 ADNP AFG2A AKT1 ALB ANG ANKRD9 AOC1 AOC2 AOC3 AP1B1 AP1S1 APC APOA4 APP AQP1 AQP2 ARF1 ATOX1 ATP13A2 ATP5F1D ATP6AP1 ATP6V0A2 ATP7A ATP7B BACE1 BECN1 CASP3 CCDC22 CCND1 CCS CDK1 COA6 COG2 COMMD1 COX11 COX17 COX19 CP CUTA CUTC CYP1A1 DAXX DBH DCT F5 F8 FKBP4 FOXO1 FOXO3 GPC1 GSK3B HAMP HEPH HEPHL1 HSF1 IL1A JUN LACC1 LCAT LOX LOXL1 LOXL2 LOXL3 LOXL4 MAP1LC3A MAPT MDM2 MMGT1 MOXD1 MT-CO1 MT-CO2 MT1A MT1B MT1E MT1F MT1G MT1H MT1HL1 MT1M MT1X MT2A MT3 MT4 MTF1 MTF2 NFE2L2 OR5AR1 P2RX4 PAM PARK7 PIK3CA PRND PRNP PTEN RNF7 S100A12 S100A13 S100A5 SCO1 SCO2 SLC11A2 SLC31A1 SLC31A2 SNAI3 SNCA SNCB SNCG SOD1 SOD3 SORD SP1 STEAP1 STEAP2 STEAP3 STEAP4 SUMF1 TFRC TMPRSS6 TP53 TYR XAF1 XIAP
Column: 12672_2025_2273_MOESM3_ESM.docx-0-ABCB6

Paper: PMC11977037
